Source: Rummagene, which extracts columns of genes from supplementary tables. Genes are given as human symbols even where the study used another organism, and not in the table's order.

Genes (6): EPHX1, TNF, TGFB1, SFTPB, HMOX1, GSTM1
Column: v1.xml-Table_2-Gene_main_effects

Paper: PMC7351593
